Gene lists read by software from the paper's tables and supplementary files (Rummagene). Names were converted to human gene symbols, whatever the organism studied; row order is not kept.

Genes (33): DKK1, NUDT11, NRN1, RFC1, CD24, ULBP1, CXADR, RAB27A, GNPNAT1, EIF4EBP2, TAF1D, MMGT1, RUNDC3A, KLHL15, NEDD4, DYRK1B, ABAT, ELAVL3, KRTAP21-1, OR2T35, SOST, CTSV, FGF2, DESI2, TARDBP, CCNE1, FAM47B, TRAPPC6B, MT1F, CDH6, ZNF735, MT1G, MIGA1
Column: oncotarget-07-8663.nxml--Gene_symbol
Caption: Since long noncoding RNAs exert biological effects by modulating gene expression [6, **1**]  The top genes considerably down- or up-regulated by MALAT1 siRNAs in neuroblastoma cells under hypoxic conditionsCDH6DKK1FGF2SOSTOR2T35CD24CXADRTPI1P3TARDBPNUDT11SNORD99HIF1A-AS2CCNE1KRTAP21-1CTSL2RAB27AKLHL15ELAVL3ZNF735SNORD70MALAT1SCARNA15EIF4EBP2RFC1NRN1MT1FMMGT1ULBP1MT1GABATIGHA1DESI2RUNDC3ANEDD4DYRK1BFAM47BTRAPPC6BGNPNAT1FAM73ATAF1D

Paper: PMC4890995
